Paper: PMC9167974
Source: Rummagene, which extracts columns of genes from supplementary tables. Genes are given as human symbols even where the study used another organism, and not in the table's order.

Column: mmc2.xlsx-surfaceome_all_identifications-Gene_names
Caption: identified. MASTL silencing for 48 h significantly affected the expression of 16 of them (**Table S1**)  Table S1. MASTL depletion influences stem-cell-associated surface proteins, related to Figure 4Detailed list of proteins detected with Stable Isotope Labeling with Amino acids in Cell culture (SILAC)-based proteomics of surface proteins (surfaceome) in heavy and light isotope labeled siControl- and siMASTL-treated cells. Protein IDs, gene names, unique peptides, sequence coverage, intensity, H/L ratio, and Significance B of all identified proteins (sheet 1) and significant hits (sheet 2)
Genes (2453): A2ML1, AAAS, AAR2, AARS1, ABCA1, ABCB10, ABCB7, ABCC1, ABCC4, ABCC5, ABCD1, ABCD3, ABCE1, ABCF2, ABCF3, ABCG2, ABHD12, ABHD16A, ABHD5, ABI1, ABR, ABRAXAS2, ACAA1, ACAA2, ACACA, ACAD9, ACADM, ACADVL, ACAT1, ACAT2, ACBD3, ACBD5, ACLY, ACO1, ACO2, ACOT13, ACOT7, ACOT9, ACOX1, ACOX3, ACP6, ACSL1, ACSL3, ACSL4, ACSL5, ACTB, ACTG1, ACTL6A, ACTN1, ACTN4, ACTR10, ACTR1A, ACTR1B, ACTR2, ACTR3, ACVR1, ACVR2A, ADAM10, ADAM15, ADAM17, ADAM22, ADAM8, ADAM9, ADGRA3, ADGRF5, ADO, ADPGK, ADPRS, ADRB2, ADRM1, ADSL, ADSS2, AFDN, AFG2A, AFG2B, AFG3L2, AGK, AGL, AGO2, AGO3, AGPS, AGRN, AHCY, AHNAK, AHNAK2, AHSA1, AIFM1, AIMP1, AIP, AJUBA, AK2, AKAP8, AKAP8L, ALCAM, ALDH16A1, ALDH18A1, ALDH1B1, ALDH2, ALDH3A2, ALDH7A1, ALDH9A1, ALDOA, ALDOC, ALG1, ALG2, ALG9, ALOX12B, ALYREF, AMIGO1, AMIGO2, AMPD2, ANAPC1, ANAPC7, ANKFY1, ANKH, ANKHD1, ANKRD17, ANKRD28, ANKRD40, ANKRD50, ANLN, ANO10, ANO6, ANTXR1, ANTXR2, ANXA1, ANXA11, ANXA3, ANXA5, ANXA6, ANXA7, AOC1, AP1B1, AP1G1, AP1G2, AP1M1, AP2A1, AP2B1, AP2M1, AP3B1, AP3S1, APBB2, APEH, API5, APLP2, APMAP, APP, APPL1, AQR, ARAP1, ARCN1, ARF4, ARF5, ARFGAP1, ARFGEF3, ARFIP1, ARFIP2, ARG1, ARG2, ARHGAP1, ARHGAP18, ARHGAP29, ARHGDIA, ARHGEF1, ARHGEF2, ARHGEF7, ARID1A, ARL6IP5, ARMC6, ARMCX3, ARPC1A, ARPC2, ARPC3, ARPC5, ASAP1, ASB6, ASCC3, ASNS, ASPH, ATAD3A, ATAD3B, ATE1, ATG2A, ATG3, ATG9A, ATIC, ATL2, ATL3, ATM, ATP11A, ATP11B, ATP11C, ATP13A1, ATP1A1, ATP1A2, ATP1A3, ATP1B1, ATP1B3, ATP2A2, ATP2B1, ATP2B4, ATP5F1A, ATP5F1B, ATP5F1C, ATP5F1D, ATP5IF1, ATP5ME, ATP5MF-PTCD1, ATP5PB, ATP5PD, ATP5PO, ATP6AP1, ATP6V0A1, ATP6V0C, ATP6V0D1, ATP6V1A, ATP6V1B2, ATP6V1C1, ATP6V1H, ATP7A, ATP8A1, ATP8B1, ATR, ATRN, ATXN10, ATXN2, ATXN2L, AUP1, AURKA, AXL, AZGP1, B2M, B3GAT3, B4GAT1, BABAM1, BABAM2, BAG2, BAG3, BAG4, BAG5, BASP1, BAX, BCAM, BCAP31, BCAR3, BCAS2, BCAS3, BCAT2, BCCIP, BCS1L, BICD2, BID, BIRC6, BLMH, BLVRB, BMPR1A, BMPR2, BPNT2, BRAT1, BROX, BSG, BTAF1, BTN2A1, BTN3A1, BTN3A3, BUB3, BYSL, BZW1, BZW2, C17orf75, C1QBP, C1orf159, CA12, CA6, CA9, CACHD1, CACYBP, CAD, CADM4, CALCOCO1, CALCOCO2, CALML3, CALML5, CALR, CALU, CAMK2D, CAMK2G, CAND1, CANX, CAP1, CAP2, CAPG, CAPN1, CAPN2, CAPNS1, CAPRIN1, CAPZA1, CAPZA2, CAPZB, CARM1, CARS1, CARS2, CASK, CASP14, CASP9, CAST, CAT, CAV1, CAVIN1, CAVIN3, CCAR2, CCDC124, CCDC22, CCDC47, CCDC51, CCDC6, CCDC88A, CCDC93, CCDC9B, CCN1, CCNA2, CCNB1, CCNDBP1, CCRL2, CCT2, CCT3, CCT4, CCT5, CCT6A, CCT6B, CCT7, CCT8, CD14, CD151, CD274, CD276, CD2AP, CD2BP2, CD44, CD46, CD47, CD55, CD58, CD59, CD63, CD81, CD9, CD99L2, CDA, CDC123, CDC20, CDC23, CDC37, CDC42BPA, CDC42BPB, CDC50A, CDC73, CDCP1, CDH4, CDK7, CDKAL1, CDKN2AIP, CDON, CDSN, CELSR1, CELSR2, CEMIP2, CENPN, CEP44, CEP55, CEP97, CEPT1, CERS2, CFL1, CHCHD3, CHD1L, CHD4, CHEK1, CHID1, CHKA, CHP1, CHUK, CIAO1, CIAO2B, CIP2A, CIT, CKAP4, CKAP5, CKB, CKLF, CLDN12, CLGN, CLIC1, CLIC4, CLIP1, CLMP, CLNS1A, CLPB, CLPP, CLPTM1, CLPTM1L, CLPX, CLTA, CLTC, CLUH, CMBL, CMIP, CMTR1, CNBP, CNDP2, CNIH4, CNN3, CNNM2, CNNM3, CNNM4, CNOT1, CNOT10, CNOT11, CNOT12, CNOT3, CNP, CNPY2, CNTN1, COASY, COG1, COG2, COG3, COG4, COG6, COG7, COL12A1, COL13A1, COL6A1, COLGALT1, COPA, COPB1, COPB2, COPG1, COPG2, COPS2, COPS3, COPS4, COQ8A, CORO1B, CORO1C, COX4I1, COX5A, COX5B, CPD, CPM, CPNE1, CPNE3, CPNE8, CPOX, CPPED1, CPS1, CPSF1, CPSF3, CPSF6, CPSF7, CPT1A, CRBN, CRIM1, CRKL, CRNKL1, CRNN, CRTAP, CRYZ, CRYZL1, CS, CSDE1, CSE1L, CSF1, CSF2RA, CSGALNACT2, CSK, CSNK1E, CSNK2A2, CSPG4, CSPG5, CSRP1, CSTA, CSTB, CSTF1, CSTF2, CSTF3, CTBP1, CTBP2, CTH, CTNNA1, CTNNA2, CTNNB1, CTNND1, CTPS1, CTR9, CTSB, CTSD, CTSL, CTTN, CUL1, CUL2, CUL3, CUL4A, CUL4B, CUL5, CUTA, CXADR, CYB561D2, CYBRD1, CYC1, CYCS, CYP51A1, DAB1, DAG1, DAGLB, DAP3, DARS1, DBI, DBN1, DBT, DCAF7, DCBLD1, DCBLD2, DCD, DCP1A, DCPS, DCTN2, DCTN4, DDB1, DDOST, DDR1, DDRGK1, DDX1, DDX17, DDX20, DDX21, DDX39A, DDX39B, DDX41, DDX42, DDX46, DDX47, DDX5, DDX50, DDX6, DEK, DERL1, DFFA, DHCR7, DHODH, DHPS, DHX15, DHX16, DHX30, DHX9, DIAPH1, DIAPH2, DIS3, DISP1, DISP2, DLAT, DLC1, DLD, DLG1, DLST, DMD, DNAAF5, DNAI3, DNAJA1, DNAJA2, DNAJA3, DNAJB1, DNAJB11, DNAJB12, DNAJB6, DNAJC1, DNAJC10, DNAJC11, DNAJC13, DNAJC3, DNAJC7, DNASE2, DNM1L, DNM2, DNMBP, DNMT1, DNPEP, DOCK7, DOCK9, DPF2, DPP3, DPP9, DPYSL2, DR1, DRG1, DRG2, DSC1, DSC2, DSC3, DSG1, DSG2, DSP, DST, DSTN, DUSP4, DUT, DYNC1H1, DYNC1I2, DYNC1LI1, DYNC1LI2, EARS2, EBF2, EBP, ECE1, ECH1, ECHDC1, ECHS1, ECI2, ECSIT, EDC3, EDC4, EDEM3, EDIL3, EEA1, EEF1A2, EEF1B2, EEF1D, EEF1G, EEF2, EFHD2, EFNB1, EFNB2, EFTUD2, EGFR, EHD1, EHD2, EHD4, EIF2AK2, EIF2B2, EIF2B3, EIF2B4, EIF2B5, EIF2S1, EIF3A, EIF3B, EIF3D, EIF3E, EIF3F, EIF3G, EIF3H, EIF3I, EIF3K, EIF3L, EIF3M, EIF4A1, EIF4A2, EIF4A3, EIF4B, EIF4G1, EIF4G2, EIF5, EIF5B, EIF6, ELAC2, ELAVL1, ELFN2, ELMO2, ELOC, ELOVL1, ELOVL5, ELP1, ELP3, ELP4, EMC1, EMC2, EMC4, EMC6, EMC8, EMD, EMILIN1, EML2, ENDOD1, ENG, ENO1, ENO2, ENPP1, ENPP4, ENTPD3, ENTPD5, EPB41L2, EPCAM, EPDR1, EPHA2, EPHA4, EPHA5, EPHB2, EPHB4, EPHX1, EPM2AIP1, EPN1, EPRS1, EPS15, EPS15L1, EPS8L2, ERAP1, ERBB2, ERBB4, ERBIN, ERCC2, ERCC6L, EREG, ERGIC2, ERGIC3, ERH, ERLEC1, ERLIN1, ERLIN2, ERO1A, ERP29, ERP44, ESAM, ESYT1, ESYT2, ETF1, ETFDH, EVI2A, EVI2B, EVI5L, EVPL, EWSR1, EXOC2, EXOC4, EXOC5, EXOC7, EXOC8, EXOSC3, EXOSC9, EXT1, EXT2, EZR, F10, F11R, F2RL1, F3, FABP5, FADS1, FADS2, FAF1, FAF2, FAH, FAM120A, FAM171A1, FAM171A2, FAM171B, FAM234A, FAM91A1, FANCD2, FAR1, FARSA, FARSB, FAS, FASN, FASTKD2, FASTKD4, FASTKD5, FAT1, FAT4, FBXL12, FBXL18, FBXO21, FBXO30, FDFT1, FDPS, FEM1B, FEN1, FERMT2, FGFR1, FGFRL1, FH, FHIP2A, FIBP, FIP1L1, FKBP10, FKBP2, FKBP3, FKBP4, FKBP5, FKBP8, FLII, FLNA, FLNB, FLNC, FLOT1, FLOT2, FLRT2, FLVCR1, FMR1, FN1, FN3KRP, FNTA, FOXRED1, FRAS1, FREM2, FRYL, FTH1, FTL, FTO, FUBP1, FUBP3, FUS, FUT8, FXR1, FYCO1, FZD2, FZD6, G3BP1, G3BP2, G6PD, GALK1, GALNT1, GALNT2, GALNT7, GANAB, GAPDH, GAPVD1, GART, GAS6, GATAD2A, GATAD2B, GBA1, GBE1, GBF1, GBP1, GCDH, GCFC2, GCLC, GCLM, GCN1, GDI1, GDI2, GEMIN4, GEMIN5, GET3, GFM1, GFPT1, GFPT2, GFUS, GGCX, GGT5, GHDC, GIPC1, GJA1, GLB1, GLG1, GLIPR1, GLMN, GLO1, GLRX3, GLT8D1, GMDS, GMPPA, GMPPB, GMPS, GNA13, GNAI1, GNAI2, GNAI3, GNAO1, GNAS, GNB1, GNE, GNG12, GNPAT, GNPDA1, GNS, GOLGB1, GOLM1, GOLM2, GOT1, GOT2, GPAA1, GPAT4, GPC1, GPC6, GPD2, GPHN, GPI, GPN1, GPR39, GPS1, GRB2, GRK2, GRK6, GRN, GRPEL1, GRSF1, GSDMA, GSDME, GSPT1, GSR, GSS, GSTK1, GTF2E1, GTF2F2, GTF2I, GTF3C5, GUF1, GUSB, GYS1, H3-7, H4C1, HACD3, HACL1, HACL2, HADHA, HADHB, HAL, HARS1, HAT1, HCFC1, HDAC1, HDAC2, HDAC6, HDHD5, HDLBP, HEATR1, HEATR3, HEATR5B, HECTD1, HECTD3, HEG1, HELZ, HERC2, HERC4, HFE, HGH1, HGS, HIBCH, HIGD1A, HIP1R, HK1, HK2, HLA-A, HLA-B, HLA-C, HLA-G, HM13, HMGCS1, HMOX2, HNRNPA2B1, HNRNPAB, HNRNPC, HNRNPD, HNRNPF, HNRNPH1, HNRNPH2, HNRNPK, HNRNPL, HNRNPM, HNRNPR, HNRNPU, HNRNPUL1, HOOK3, HPRT1, HPS6, HRH1, HSD17B10, HSD17B12, HSD17B4, HSDL2, HSP90AA1, HSP90B1, HSPA14, HSPA1L, HSPA2, HSPA4, HSPA4L, HSPA5, HSPA6, HSPA8, HSPA9, HSPB1, HSPB6, HSPBP1, HSPD1, HSPH1, HTATSF1, HUWE1, HYAL2, HYOU1, IARS1, IARS2, ICAM1, ICAM2, ICAM5, IDE, IDH1, IDH3B, IDH3G, IER3, IFIT5, IFNAR1, IFNGR1, IGBP1, IGDCC4, IGF1R, IGF2R, IGFBP4, IGFBP7, IGSF1, IGSF3, IGSF8, IKBIP, IKBKB, IKBKG, IL13RA1, IL16, IL17RA, IL17RC, IL18R1, IL1RAP, IL6ST, ILF2, ILF3, ILK, IMMT, IMPDH2, INF2, INPP4B, INSR, INTS1, INTS3, INTS5, IPO11, IPO4, IPO5, IPO7, IPO8, IPO9, IQGAP1, IRAK1, IRGQ, ISOC1, ITFG1, ITGA1, ITGA2, ITGA3, ITGA5, ITGA6, ITGAV, ITGB1, ITGB3, ITGB4, ITGB5, ITGB6, ITPA, ITPR3, ITPRIP, IVL, JAG1, JUP, KANK2, KARS1, KATNAL2, KCMF1, KCNU1, KCTD12, KCTD9, KDM1A, KEAP1, KHDRBS1, KHSRP, KIAA0319L, KIAA2013, KIDINS220, KIF11, KIF13B, KIF14, KIF15, KIF2C, KIF5B, KIRREL1, KITLG, KLC1, KLC2, KLC4, KNTC1, KPNA1, KPNA2, KPNA3, KPNA6, KPNB1, KPRP, KRT18, KRT2, KRT6B, KTN1, KYAT3, LAMA4, LAMA5, LAMB2, LAMB3, LAMC1, LAMC2, LAMP1, LAMP2, LAMTOR1, LANCL1, LANCL2, LAP3, LARP1, LARP4, LARS1, LASP1, LAYN, LBR, LCK, LDHA, LDHB, LDLR, LEMD2, LETM1, LGALS1, LGALS3, LGALS3BP, LGALS7, LGALS8, LGMN, LGR4, LIG1, LIG3, LIMA1, LIX1L, LLGL1, LMAN1, LMAN2, LMBRD1, LMF2, LMNA, LMNB1, LMNB2, LMO7, LNPEP, LONP1, LPAR1, LPCAT1, LPXN, LRBA, LRFN4, LRIG1, LRIG2, LRP1, LRP10, LRP4, LRP5, LRP6, LRP8, LRPAP1, LRPPRC, LRRC1, LRRC15, LRRC47, LRRC8A, LRRC8C, LRRC8D, LRRC8E, LSR, LSS, LTA4H, LTF, LTN1, LUC7L2, LYN, LYZ, M6PR, MAD1L1, MAEA, MAGEA12, MAGED2, MAGT1, MAN2A1, MANF, MAP1B, MAP2K2, MAP2K7, MAP4, MAPK1, MAPK14, MAPK3, MAPKAP1, MARCKS, MARCKSL1, MAT2A, MAT2B, MATR3, MAVS, MBOAT7, MCAM, MCAT, MCCC1, MCCC2, MCM2, MCM3, MCM4, MCM5, MCM6, MCM7, MCMBP, MDH1, MDH2, MDN1, ME1, ME2, MEAK7, MED17, MED20, MED24, MELTF, MERTK, MET, METAP2, METTL13, MFGE8, MFN1, MGAT1, MGAT2, MGRN1, MGST1, MIA3, MICA, MICB, MIER1, MIF, MILR1, MINPP1, MKLN1, MLEC, MLH1, MMP1, MMP14, MMS19, MMUT, MOGS, MON2, MOXD1, MPDU1, MPP1, MPRIP, MPZL1, MRC2, MRE11, MRI1, MRPL12, MRPL37, MRPL39, MRPS22, MRPS27, MRPS31, MRPS35, MRS2, MSH2, MSH6, MSN, MSTO1, MT-CO2, MT-ND5, MTA2, MTCH1, MTCH2, MTCL1, MTHFD1, MTHFD1L, MTOR, MTPAP, MTREX, MUC15, MVD, MVK, MVP, MYADM, MYDGF, MYH10, MYH14, MYH9, MYL6, MYLK, MYO10, MYO18A, MYO1B, MYO1C, MYO6, MYO9B, MYOF, MYRF, NAA10, NAA15, NAA25, NACA, NADK2, NAGK, NAGPA, NAMPT, NANS, NAP1L1, NAP1L4, NAPA, NARS1, NASP, NBAS, NBEAL2, NCAM2, NCAPD2, NCAPD3, NCAPG, NCAPG2, NCAPH, NCBP1, NCCRP1, NCDN, NCEH1, NCKAP1, NCKIPSD, NCLN, NCSTN, NDC1, NDC80, NDRG1, NDRG3, NDUFA10, NDUFA13, NDUFA2, NDUFB4, NDUFB5, NDUFS1, NDUFS2, NDUFV1, NECTIN1, NECTIN2, NECTIN3, NEDD4, NEGR1, NEK9, NELFA, NELFB, NENF, NEO1, NES, NEU1, NFKB2, NFS1, NHERF1, NHERF2, NHLRC2, NIBAN1, NIBAN2, NIF3L1, NISCH, NLE1, NLGN2, NLN, NMD3, NME1, NME7, NMT1, NNT, NOA1, NOMO1, NONO, NOP58, NOTCH1, NOTCH2, NOTCH3, NPC1, NPDC1, NPEPPS, NPLOC4, NPM1, NPM3, NQO1, NRBP1, NRCAM, NRDC, NRG1, NRP1, NRP2, NSDHL, NSF, NSFL1C, NSUN2, NT5C2, NT5DC1, NT5DC3, NT5E, NUCB1, NUCLEOLIN, NUDC, NUDCD1, NUDT19, NUDT9, NUF2, NUFIP2, NUMA1, NUP107, NUP133, NUP155, NUP160, NUP188, NUP205, NUP210, NUP214, NUP43, NUP50, NUP54, NUP58, NUP62, NUP85, NUP88, NUP93, NUP98, NXN, OAT, OCLN, ODR4, OGA, OGDH, OGFR, OGT, OLA1, OPA1, ORAI1, ORC3, OS9, OSBP, OSBPL10, OSBPL3, OSBPL8, OSGEP, OSMR, OTULIN, OXA1L, OXCT1, OXSM, OXSR1, P3H1, P3H2, P4HA1, P4HA2, P4HB, PA2G4, PAAF1, PABPC4, PACC1, PACSIN3, PAF1, PAFAH1B1, PAICS, PAIP1, PAK2, PALLD, PANK4, PANX1, PAPSS1, PAPSS2, PARK7, PARP1, PARP4, PARS2, PARVA, PATJ, PBK, PC, PCBP1, PCCA, PCCB, PCDH7, PCDHB12, PCMT1, PCNA, PCNX3, PCSK9, PCYOX1, PCYOX1L, PDCD1LG2, PDCD2, PDCD2L, PDCD4, PDCD5, PDCD6IP, PDE12, PDGFD, PDHA1, PDHX, PDIA3, PDIA4, PDIA6, PDLIM1, PDLIM5, PDLIM7, PDP1, PDS5A, PDS5B, PDXDC1, PEBP1, PECAM1, PELO, PEPD, PEX3, PFAS, PFDN1, PFDN6, PFKL, PFKM, PFKP, PFN1, PFN2, PGAM5, PGD, PGK1, PGLS, PGM1, PGM2, PGM3, PGRMC1, PGRMC2, PHAF1, PHB1, PHB2, PHKA1, PHKB, PHKG2, PHLDA1, PI4K2A, PICALM, PIEZO1, PIGK, PIGR, PIGS, PIK3R2, PIK3R4, PIP, PIP4K2A, PITRM1, PKM, PKN1, PKN2, PKP1, PLAA, PLAU, PLAUR, PLCB3, PLCG1, PLD1, PLD3, PLEC, PLIN3, PLK1, PLOD1, PLOD2, PLOD3, PLP2, PLS1, PLS3, PLXDC2, PLXNA1, PLXNA2, PLXNA3, PLXNB2, PLXND1, PMPCA, PMPCB, PNP, PNPLA2, PNPLA6, PNPT1, PODXL, PODXL2, POF1B, POFUT1, POGLUT1, POGLUT3, POLD1, POLD2, POLDIP2, POLR1C, POLR2A, POLR2B, POLR3C, POMGNT2, POP1, POR, POU2F1, PPAT, PPIA, PPIB, PPID, PPIF, PPL, PPM1F, PPM1G, PPME1, PPP1CA, PPP1CB, PPP1CC, PPP1R12A, PPP1R13L, PPP1R7, PPP1R8, PPP2R1A, PPP2R1B, PPP2R2A, PPP2R5D, PPP2R5E, PPP3CA, PPP4R1, PPP5C, PPP6R1, PPP6R3, PRCP, PRDX1, PRDX2, PRDX3, PRDX4, PRDX6, PREB, PREP, PRIM1, PRIM2, PRKAA1, PRKACA, PRKAR1A, PRKAR2A, PRKCI, PRKCSH, PRKDC, PRMT1, PRMT3, PRMT5, PRMT9, PRNP, PROCR, PRPF19, PRPF4, PRPF40A, PRPF6, PRPF8, PRRC2A, PRRC2C, PRSS3, PSAP, PSAT1, PSEN1, PSMA1, PSMA2, PSMA3, PSMA4, PSMA5, PSMA6, PSMA7, PSMB1, PSMB2, PSMB3, PSMB4, PSMB5, PSMB6, PSMB7, PSMC1, PSMC2, PSMC3, PSMC4, PSMC5, PSMC6, PSMD1, PSMD10, PSMD11, PSMD12, PSMD13, PSMD14, PSMD2, PSMD3, PSMD4, PSMD5, PSMD6, PSMD7, PSMD9, PSME3, PSME4, PSPC1, PTBP1, PTCD3, PTDSS1, PTDSS2, PTER, PTGES3, PTGFRN, PTGS2, PTK2, PTK7, PTPN1, PTPN11, PTPN23, PTPRA, PTPRE, PTPRF, PTPRG, PTPRJ, PTPRK, PTPRM, PTPRS, PTX3, PUF60, PUM1, PURA, PUS7L, PVR, PXDN, PXN, PYCR1, PYCR3, PYGB, PYGL, QDPR, QKI, QPCTL, QSOX1, QSOX2, QTRT1, QTRT2, RAB10, RAB14, RAB34, RAB3GAP1, RAB3GAP2, RAB5C, RABGGTA, RABGGTB, RACK1, RAD21, RAE1, RAF1, RAI14, RAN, RANBP1, RANBP2, RANBP3, RANBP9, RANGAP1, RAP1GDS1, RARS1, RARS2, RAVER1, RB1CC1, RBBP4, RBBP7, RBM12, RBM14, RBM17, RBM25, RBM39, RBX1, RCBTB1, RCC1, RCC2, RCCD1, RCN1, RCN2, RCN3, RDH14, RDX, RECK, REEP5, RELA, RELL1, REPS1, RER1, RETREG3, RFC2, RFC3, RFC5, RFTN1, RHBDF2, RHEB, RHOT2, RIC8A, RIF1, RIOK1, RIOK3, RIPK1, RMC1, RMDN3, RMND5A, RNF130, RNF149, RNF20, RNF213, RNF40, RNF5, RNGTT, RNH1, RNMT, RNPEP, RO60, ROBO1, ROCK1, ROCK2, ROR1, ROR2, RP2, RPA1, RPAP1, RPAP3, RPL10A, RPL11, RPL12, RPL15, RPL18, RPL22, RPL23, RPL26, RPL27, RPL3, RPL30, RPL4, RPL5, RPL6, RPL7, RPL8, RPLP2, RPN1, RPN2, RPRD1B, RPS11, RPS12, RPS14, RPS15, RPS15A, RPS18, RPS2, RPS20, RPS21, RPS23, RPS29, RPS3, RPS3A, RPS5, RPS6KA1, RPS6KA3, RPS7, RPS9, RPSA, RRBP1, RRM1, RRM2, RTCA, RTCB, RTN3, RTN4, RTN4RL2, RTRAF, RUFY1, RUNX1, RUSF1, RUVBL1, RUVBL2, RYK, S100A10, S100A11, S100A14, S100A4, S100A6, S100A8, S100A9, S1PR3, SAAL1, SACM1L, SAE1, SAMM50, SART3, SBSN, SCAMP2, SCAMP3, SCARB1, SCARB2, SCCPDH, SCD, SCFD1, SCFD2, SCLY, SCO1, SCP2, SCRIB, SCYL1, SDC1, SDC2, SDC4, SDF4, SDHA, SDHB, SDK1, SEC16A, SEC22B, SEC23A, SEC23B, SEC23IP, SEC24A, SEC24B, SEC24C, SEC31A, SEC61B, SEC63, SEL1L, SELENOI, SEMA3C, SEMA4B, SEMA4C, SEMA4D, SEMA6B, SEMA6D, SEMA7A, SEMG1, SEPHS1, SEPTIN11, SEPTIN7, SEPTIN8, SEPTIN9, SERBP1, SERINC1, SERPINA12, SERPINB1, SERPINB12, SERPINB2, SERPINB5, SERPINB6, SERPINE1, SERPINH1, SETD3, SEZ6L2, SF1, SF3A1, SF3A2, SF3A3, SF3B1, SF3B2, SF3B3, SF3B4, SFN, SFPQ, SFT2D2, SFXN1, SFXN3, SGCE, SGPL1, SGSH, SH3BP4, SH3GL1, SH3GLB1, SHMT2, SHTN1, SIGIRR, SIL1, SIRT1, SIRT2, SIRT6, SLAMF7, SLC12A2, SLC12A4, SLC12A6, SLC16A3, SLC16A7, SLC1A3, SLC1A4, SLC1A5, SLC20A1, SLC20A2, SLC25A1, SLC25A10, SLC25A11, SLC25A12, SLC25A13, SLC25A22, SLC25A24, SLC25A3, SLC25A5, SLC25A6, SLC26A2, SLC26A6, SLC27A4, SLC29A1, SLC29A2, SLC2A1, SLC30A1, SLC31A1, SLC35B2, SLC35E1, SLC35F2, SLC38A1, SLC38A2, SLC39A10, SLC39A14, SLC39A6, SLC39A7, SLC3A2, SLC43A3, SLC44A1, SLC44A2, SLC46A1, SLC4A1AP, SLC4A2, SLC4A4, SLC4A7, SLC5A6, SLC6A6, SLC6A9, SLC75A1, SLC7A1, SLC7A11, SLC7A5, SLC7A6, SLC9A1, SLC9A6, SLIRP, SLIT2, SLITRK1, SLITRK5, SLK, SMAD3, SMARCA5, SMARCAL1, SMARCB1, SMARCC1, SMARCC2, SMARCE1, SMC1A, SMC2, SMC3, SMC4, SMCHD1, SMG1, SMG9, SMPD4, SMPDL3B, SMR3B, SMS, SMU1, SMURF1, SMURF2, SMYD3, SND1, SNRNP200, SNRNP40, SNRPD1, SNRPD3, SNRPE, SNRPF, SNX1, SNX2, SNX27, SNX4, SNX5, SNX6, SOAT1, SORD, SORT1, SPAG9, SPART, SPCS2, SPCS3, SPINT1, SPINT2, SPPL2A, SPTAN1, SPTBN1, SPTLC1, SPTLC2, SPTLC3, SQOR, SQSTM1, SRC, SRP54, SRP68, SRP72, SRPRA, SRPRB, SRRM2, SRRT, SRSF11, SRSF2, SRSF3, SRSF7, SSB, SSBP1, SSR1, SSR3, SSR4, SSRP1, STAG2, STAM, STAMBP, STAT1, STAT3, STEAP3, STIM1, STIP1, STK3, STK38, STK4, STOML2, STRAP, STRN, STRN3, STT3A, STT3B, STX18, STXBP1, STXBP3, SUCLA2, SUCLG1, SUCLG2, SUGT1, SUMF2, SUPT16H, SUPT4H1, SUPT5H, SUPT6H, SUPV3L1, SURF4, SUSD5, SVIL, SWAP70, SYMPK, SYNCRIP, SYNGR2, SYPL1, TAB1, TACC2, TACSTD2, TAF15, TAF6L, TAGAP, TAGLN, TAGLN2, TALDO1, TANGO6, TAP1, TARDBP, TARS1, TARS2, TBC1D13, TBC1D15, TBC1D17, TBC1D2, TBC1D2B, TBC1D4, TBC1D9B, TBCD, TBCE, TBK1, TBL1XR1, TBL2, TBXA2R, TBXAS1, TCAF2, TCERG1, TCP1, TDP2, TECR, TELO2, TENM1, TENM3, TENM4, TES, TEX264, TF, TFB2M, TFCP2, TFG, TFRC, TGFB1I1, TGFB2, TGFBI, TGFBR1, TGFBR2, TGFBR3, TGM1, TGM2, TGM3, TGM5, TGOLN2, THADA, THAP12, THBD, THEM6, THNSL1, THOC1, THOC2, THOC6, THOP1, TIAL1, TIMM29, TIMM44, TIMM50, TIMM8B, TJAP1, TJP2, TKT, TLN1, TLR2, TLR4, TM9SF1, TM9SF2, TM9SF3, TM9SF4, TMCO1, TMED1, TMED10, TMED9, TMEM106B, TMEM109, TMEM123, TMEM132A, TMEM156, TMEM165, TMEM201, TMEM209, TMEM214, TMEM245, TMEM256, TMEM258, TMEM259, TMEM33, TMEM41B, TMEM43, TMEM63A, TMEM63B, TMEM9, TMOD3, TMPO, TMPPE, TMTC3, TMX1, TMX3, TNFAIP2, TNFRSF10A, TNFRSF10B, TNFRSF10D, TNFRSF1A, TNFRSF1B, TNFRSF21, TNFSF9, TNPO1, TNPO2, TNPO3, TNRC6A, TNRC6B, TOMM40, TOMM70, TONSL, TOP1, TOP2A, TOR1AIP1, TOR1AIP2, TPBG, TPCN1, TPD52L2, TPI1, TPM1, TPM3, TPM4, TPP1, TPP2, TPR, TRAFD1, TRAP1, TRAPPC3, TRIM25, TRIM26, TRIM28, TRIM32, TRIM33, TRIM72, TRIO, TRIP11, TRIP12, TRIP13, TRMT1, TSC2, TSG101, TSLIG3A, TSLIG3B, TTC27, TTI1, TTI2, TTLL12, TTYH3, TUBA1A, TUBA1C, TUBA4A, TUBAL3, TUBB, TUBB3, TUBB4B, TUBB6, TUBGCP2, TUBGCP3, TUBGCP4, TUFM, TXLNA, TXN, TXNDC15, TXNDC5, TXNIP, TXNRD1, TXNRD2, TYRO3, TYSND1, UACA, UAP1, UBA1, UBA6, UBAP1, UBAP2, UBAP2L, UBASH3B, UBE2G2, UBE2M, UBE2O, UBE2Q1, UBE2S, UBE2V1, UBE3A, UBE3C, UBR1, UBR2, UBR4, UBR5, UBR7, UBXN7, UFD1, UFSP2, UGDH, UGGT1, UGP2, UMPS, UNC13D, UNC45A, UPF1, UQCRC1, UQCRC2, UQCRH, USO1, USP10, USP14, USP15, USP19, USP24, USP34, USP47, USP5, USP7, USP8, USP9X, UTP20, UTRN, VAC14, VAMP8, VAPA, VARS1, VASN, VASP, VAT1, VCAM1, VCL, VCP, VDAC1, VDAC2, VDAC3, VIM, VIPAS39, VLDLR, VMP1, VPS13A, VPS13C, VPS16, VPS26A, VPS29, VPS33B, VPS35, VPS4A, VPS52, VTA1, WAPL, WARS1, WASF2, WASHC4, WDFY3, WDHD1, WDR1, WDR11, WDR26, WDR43, WDR48, WDR5, WDR6, WDR70, WDR73, WDR77, WIZ, WLS, WNK1, WRNIP1, XAB2, XIAP, XPNPEP1, XPNPEP3, XPO1, XPO4, XPO5, XPO6, XPO7, XPOT, XPR1, XRCC5, XRCC6, XRN2, XXYLT1, YARS1, YARS2, YBX1, YBX3, YES1, YIPF2, YIPF3, YIPF6, YLPM1, YME1L1, YTHDF2, YWHAB, YWHAE, YWHAG, YWHAH, YWHAQ, YWHAZ, ZC3H14, ZCCHC8, ZDHHC5, ZFPL1, ZMPSTE24, ZNF185, ZNF207, ZNF281, ZPR1, ZW10, ZYG11B, ZYX

Column: mmc2.xlsx-significant_hits-Gene_names
Genes (15): ANO6, ATP2A2, EPHA4, ESAM, F11R, FZD6, ICAM1, INSR, IPO5, PLXDC2, SLC20A1, SLC44A1, SUSD5, TGFBR2, TUBB6
